Paper: PMC4223540
Source: Rummagene, which extracts columns of genes from supplementary tables. Genes are given as human symbols even where the study used another organism, and not in the table's order.

Column: 535_2013_904_MOESM8_ESM.doc-0-Gene_Symbol
Caption: Supplementary material 8 (DOC 106 kb)
Genes (24): ADAMDEC1, APOC1, APOE, ASS1, C1QC, CD74, CDC25B, CXCL11, CXCL5, DUSP5, FMO1, HLA-DQB1, IFI44L, IFIT1, ITGAL, ITGB2, NOX1, OAS2, OLR1, PLA2G2D, PTPRO, SOCS3, STAT1, TYMP

Column: 535_2013_904_MOESM10_ESM.doc-0-Gene_Symbol; 535_2013_904_MOESM7_ESM.doc-0-Gene_Symbol
Caption: Supplementary material 10 (DOC 46 kb)
Genes (11): ADAMDEC1, CADM1, CDC25B, CLDN10, CXCL11, CXCL5, GAST, HLA-DQB1, ITGAL, MUC6, OLR1
